Paper: PMC13803396
Gene lists read by software from the paper's tables and supplementary files (Rummagene). Names were converted to human gene symbols, whatever the organism studied; row order is not kept.

Column: v1.xml-Table_2-Gene
Genes (17): PCDHGA9, TMEM132D, MMEL1, TFPI, MADCAM1, ENTPD2, HOXA11, CASZ1, GOLT1A, COL28A1, CHGB, FOXD3, CA12, KCND2, XKR7, CDKN1A, TMPRSS9
